Paper: PMC11254748 (part 2 of 2)
Gene lists read by software from the paper's tables and supplementary files (Rummagene). Names were converted to human gene symbols, whatever the organism studied; row order is not kept.

Column: 41586_2024_7620_MOESM6_ESM.xls-Sheet1-Unnamed_8
Genes (1456): A2M A2ML1 AADACL2 AARS1 AARS2 AASDHPPT ABCD3 ABCE1 ABCF1 ABCF2 ABHD3 ABI3BP ABL1 ABLIM1 ACAA2 ACADM ACAP2 ACAT1 ACBD5 ACLY ACP1 ACTB ACTG2 ACTN4 ACTR1A ACTR2 ACTR3 ACTR8 ADAD2 ADAMTSL3 ADAR ADD1 ADD2 ADD3 ADH5 ADH7 ADRA1A ADSS2 AFG3L2 AHCY AHNAK AHSG AIFM1 AIMP1 AIMP2 AK1 AKAP1 AKAP8 AKAP8L ALAD ALAS1 ALB ALDH18A1 ALDH1B1 ALDH4A1 ALDH7A1 ALDOA ALDOC AMOT AMPD3 ANKFY1 ANKRD22 ANKS4B ANLN ANO1 ANO6 ANP32B ANXA1 ANXA2 ANXA3 ANXA7 AOPEP AP1B1 AP2A1 AP3B1 AP3D1 APEX1 API5 APMAP APRT ARCN1 ARF4 ARFGEF2 ARFIP2 ARHGAP10 ARHGAP17 ARHGAP21 ARHGAP36 ARHGDIB ARHGEF2 ARHGEF38 ARID3C ARL1 ARL5A ARMCX5 ARPC1B ARPC2 ARPC3 ARPC4 ARPC5 ARPC5L ARSL ASH1L ASPH ASXL1 ATAD3A ATF7IP2 ATG2B ATP12A ATP1A1 ATP2A2 ATP5F1A ATP5F1B ATP5F1C ATP5F1D ATP5ME ATP5MG ATP5PB ATP5PO ATP6V0A1 ATP6V1E1 ATP8B1 ATXN2L ATXN7 ATXN7L1 AURKB BAG2 BAG5 BASP1 BCAS1 BCLAF1 BHLHA9 BICD2 BIN2 BLVRA BOD1L1 BPNT1 BRD10 BRD4 BRD8 BSCL2 BTNL3 BZW1 C1QBP C3 C8orf33 C9 C9orf72 CA2 CA8 CABIN1 CACYBP CAD CADPS2 CALB2 CALCOCO2 CALD1 CAMSAP3 CAND1 CANX CAP1 CAPN5 CAPRIN1 CAPZA1 CAPZA2 CAPZB CASP6 CASP8AP2 CAT CBFB CBY1 CBY2 CCAR1 CCDC121 CCDC141 CCDC144A CCDC146 CCDC150 CCDC154 CCDC171 CCDC47 CCDC77 CCDC88B CCDC91 CCM2L CCNB1 CCSAP CCT2 CCT3 CCT4 CCT5 CCT6A CCT7 CCT8 CD59 CDC42 CDC42BPA CDC5L CDC73 CDH2 CDK1 CDK3 CDK5RAP2 CDK6 CDRT4 CENPE CEP164 CEP170 CEP350 CEP70 CFAP92 CFL1 CFL2 CGGBP1 CHCHD3 CHD4 CHD6 CHORDC1 CIMIP6 CIT CKAP2 CKAP4 CKAP5 CKB CLASP2 CLEC4G CLIC1 CLINT1 CLIP1 CLTA CLTC CMAS CMYA5 CNN3 CNOT1 CNOT12 CNOT2 CNOT3 CNP CNTNAP3 COL14A1 COL22A1 COL25A1 COL4A6 COL7A1 COMMD3 COPA COPB2 COPS5 CORO1B CORO1C CPA4 CPLX1 CPNE3 CPSF6 CPSF7 CRABP2 CRACD CRNN CSDE1 CSE1L CSRP2 CSTB CTBP2 CTPS1 CTSD CTTN CUL1 CUL4B CUX2 CXXC4 CYB5R3 CYCS CYFIP2 CYLC1 CYP19A1 DAG1 DARS1 DBN1 DCD DCHS1 DCP1A DCPS DCTN1 DCTN2 DDB1 DDOST DDX1 DDX17 DDX18 DDX19B DDX20 DDX21 DDX23 DDX39A DDX3X DDX41 DDX46 DDX47 DDX5 DDX50 DDX6 DECR1 DEDD DENND1A DENND2B DENND4C DENR DGKH DHCR24 DHX15 DHX29 DHX40 DHX57 DHX9 DIABLO DICER1 DIDO1 DIMT1 DIS3 DIXDC1 DLG1 DLST DMAP1 DNAH10 DNAH3 DNAH7 DNAJA1 DNAJA2 DNAJB6 DNAJC13 DNAJC2 DNAJC7 DNAJC8 DNAJC9 DNM2 DNMT1 DNTT DOCK1 DOCK7 DPYSL3 DRAP1 DRC2 DRD1 DRG1 DRG2 DSC1 DSG1 DSG2 DSP DST DSTN DUT DYNC1H1 DYNC1LI1 DYNLRB2 EBNA1BP2 ECH1 ECHDC1 ECI2 EDC4 EDF1 EEF1A1 EEF1A2 EEF1D EEF1E1 EEF1G EEF2 EFCAB5 EFHD1 EFHD2 EFTUD2 EGLN1 EHBP1 EIF2AK4 EIF2B4 EIF2B5 EIF2S1 EIF2S2 EIF2S3 EIF3A EIF3B EIF3D EIF3E EIF3G EIF3I EIF3K EIF3M EIF4A1 EIF4A3 EIF4G1 EIF4H EIF5A ELAVL1 ELOVL4 ELP4 EMB EMC10 EMC9 EMD EML3 EML5 ENAH ENDOU ENO1 ENOX1 ENTPD4 EP400 EPHA4 EPN2 EPPK1 EPRS1 EPS8L2 ERP29 ERP44 ESCO1 ESD ESPL1 ETFA ETV2 EXOC8 EXOSC10 EXOSC4 EXOSC5 EXOSC6 EXOSC9 EXPH5 EZR FABP5 FAF2 FAM110C FAM133B FAM174A FAM227B FAM81A FAM90A7 FARSA FARSB FASN FBF1 FBH1 FBL FBRSL1 FBXO22 FBXO24 FBXO43 FCGBP FEN1 FHL1 FHOD1 FKBP4 FLG FLG2 FLII FLNA FLNB FLOT1 FLOT2 FMN1 FMNL2 FMR1 FNBP1L FOXD4L6 FOXG1 FREM1 FRMPD1 FRY FSIP2 FUBP3 FXR1 G3BP2 GALK1 GAPDH GAR1 GARIN3 GART GDI2 GEMIN4 GFM1 GGCT GINS3 GJD4 GLOD4 GLUD1 GMPS GNAI3 GNAL GNAS GNB1 GNB1L GNB2 GNB3 GNG5 GNL3 GOT1 GOT2 GPATCH4 GPD1 GPI GPR155 GPR68 GPRIN3 GPX4 GRIA4 GSC2 GSN GSPT1 GSR GSTA4 GSTM3 GSTM5 GSTO1 GTF2I GTF3C4 GTPBP1 GUCY1A1 H1-0 H1-10 H1-3 H1-4 H2AC20 H2AZ2 H2BC18 H2BC21 HADHA HADHB HAPSTR1 HARS1 HBB HBS1L HDC HDLBP HEATR5B HEXB HFE HHIPL2 HINT1 HIVEP1 HIVEP2 HK2 HMBOX1 HMGCL HMMR HNRNPA0 HNRNPA1 HNRNPA2B1 HNRNPA3 HNRNPAB HNRNPC HNRNPD HNRNPF HNRNPH1 HNRNPK HNRNPL HNRNPM HNRNPR HNRNPU HNRNPUL1 HOXA10 HP1BP3 HPCA HPRT1 HRNR HSD17B10 HSD17B4 HSDL2 HSF4 HSP90AA1 HSP90AB1 HSP90B1 HSPA14 HSPA4 HSPA5 HSPA8 HSPA9 HSPB1 HSPD1 HSPH1 HTATIP2 HUWE1 HYOU1 IARS1 IARS2 IDH1 IDH2 IDH3A IDH3B IFT81 IFT88 IGF2BP1 IGF2BP3 ILF2 ILF3 ILKAP IMMT IMP3 IMPDH2 INCENP INF2 INO80D INPP5A IPO5 IPO7 IQGAP1 IRGC IRS2 IRS4 ITGA4 ITGA6 ITPRID2 ITSN1 IVD IVL IYD JMJD1C JMY JUP KARS1 KAT5 KCTD5 KDM3A KHDRBS1 KHSRP KIAA0319 KIAA1671 KIF11 KIF16B KIF1B KIF22 KIF2C KIF3B KIF5B KLHL7 KPNA1 KPNA2 KPNA3 KPNB1 KPRP KRT1 KRT10 KRT12 KRT13 KRT14 KRT16 KRT17 KRT2 KRT4 KRT5 KRT6A KRT6B KRT77 KRT78 KRT8 KRT80 KRT81 KRT82 KRT9 KTN1 LAMA5 LAMB4 LAMC2 LANCL1 LARP1 LARS1 LCE2B LDHA LDHB LIG3 LIMA1 LIMCH1 LIMS1 LIN7C LIPE LMNA LMNB2 LMO7 LMTK2 LRCH2 LRCH3 LRPPRC LRRC37B LRRC40 LRRC45 LRRC59 LRRC72 LRRFIP2 LTB LTBP3 LUC7L3 LUZP1 LYAR MAGI3 MAGOH MAN1A1 MANF MAP1B MAP2K7 MAP3K3 MAP4 MAP4K4 MAP7D1 MAP7D2 MAPKAP1 MAPRE1 MARCKS MARCKSL1 MARK1 MAT2A MATR3 MCCC2 MCM2 MCM3 MCM4 MCM5 MCM6 MCM7 MDH1 MDH2 METTL25B MFNG MGAT1 MIA3 MICAL2 MICAL3 MIF MIS18BP1 MLH3 MLKL MLLT1 MLNR MMS19 MOB4 MORC2 MOV10 MPP7 MPRIP MRPL12 MRPL53 MRPS2 MRPS22 MRPS23 MRPS27 MRPS6 MSH2 MSN MST1R MTBP MTDH MTHFD1 MTHFD1L MTHFD2 MTREX MTSS1 MUC5B MYBBP1A MYCBP2 MYH10 MYH14 MYH7 MYH9 MYL6 MYL6B MYO18A MYO1B MYO1C MYO1D MYO5A MYO5B MYO5C MYO6 MYO9A NAA10 NACA NACC1 NAGS NAP1L4 NARS1 NAT10 NAV2 NBN NCAM2 NCAPH NCCRP1 NCK2 NCKAP1 NCOA3 NDN NDRG1 NDUFAF4 NDUFB9 NDUFS3 NEB NEK2 NEUROD4 NEXN NFE2L1 NFE2L2 NFS1 NHS NIN NIP7 NIPBL NKRF NLRC5 NME1 NMNAT1 NMT1 NOC2L NOC3L NOLC1 NOM1 NONO NOP2 NOP56 NOP58 NOTCH3 NPAS4 NPEPPS NPLOC4 NPM1 NRIP1 NRIP3 NSMCE1 NSRP1 NSUN2 NT5DC2 NTPCR NUCLEOLIN NUDC NUDCD2 NUDT16L1 NUF2 NUFIP2 NUGGC NUSAP1 OAT OBI1 OBSCN ODAD2 ODF2 OGA OLA1 OR10K1 OR11H2 OR51B6 OR5AN1 OR6B3 OTUB1 P2RY10 PA2G4 PABPC1 PACSIN3 PAFAH1B3 PAICS PAN2 PARD3 PARK7 PARP1 PARP14 PAWR PBK PCBP1 PCBP2 PCDH11X PCDH15 PCDH19 PCDHA1 PCDHGA1 PCF11 PCM1 PCMT1 PCNA PDAP1 PDCD6IP PDE11A PDE1B PDHB PDIA2 PDIA3 PDIA4 PDIA6 PDK3 PDLIM7 PDZD7 PELO PER2 PEX14 PEX2 PFAS PFKL PFN1 PFN2 PGAM5 PGBD2 PGD PGK1 PGM1 PGM2 PGM3 PGRMC1 PHB2 PHF11 PHF6 PHGDH PHKA2 PIN4 PITPNB PKM PLA2G1B PLEC PLEKHH2 PLRG1 PLS3 PMPCB PNN PNO1 PNPLA1 POGLUT3 POLB POLD1 POLD3 POLDIP3 POLK POLQ POLR1G POLR2H POU2F3 PPA2 PPARD PPAT PPFIA2 PPFIA3 PPIA PPIF PPIP5K2 PPL PPM1F PPP1CC PPP1R12A PPP1R12B PPP1R9B PPP2CB PPP2R1A PPP4C PRDM15 PRDM16 PRDM9 PRDX1 PRDX2 PRDX6 PRKACA PRKAG3 PRKCB PRKDC PRKRA PRMT5 PRPF19 PRPF31 PRPF4 PRPF40A PRPF6 PRPS1 PRRC2A PRRC2C PRSS1 PSAT1 PSIP1 PSMA4 PSMA6 PSMB2 PSMB5 PSMB6 PSMC1 PSMC2 PSMC4 PSMC5 PSMC6 PSMD1 PSMD11 PSMD12 PSMD14 PSMD3 PSMD4 PSMD6 PSMD7 PSMD8 PSME3IP1 PSPC1 PTBP1 PTCD3 PTCHD3 PTDSS1 PTPN11 PTPN6 PTPRD PTX4 PYCR1 RAB1A RAB5C RAB6B RABL3 RAD50 RAI14 RALA RALGAPB RALGPS1 RAN RANBP1 RANGAP1 RAP1GDS1 RAP2C RARS1 RAVER2 RB1CC1 RBBP6 RBBP7 RBM17 RBM28 RBM34 RBM39 RBM42 RBM4B RCC1 RCC2 RCSD1 RECQL REV3L RFC1 RFC2 RFC3 RFC4 RFC5 RHEB RHOC RICTOR RIMS1 RIN3 RIOK3 RMI1 RNF168 RNF20 RNF220 RNH1 RPL10 RPL10A RPL11 RPL12 RPL13 RPL13A RPL14 RPL15 RPL17 RPL18 RPL18A RPL19 RPL21 RPL22 RPL23 RPL23A RPL24 RPL26 RPL26L1 RPL27 RPL27A RPL28 RPL3 RPL30 RPL31 RPL32 RPL34 RPL35 RPL35A RPL36 RPL36A RPL36AL RPL37 RPL37A RPL38 RPL4 RPL5 RPL6 RPL7 RPL7A RPL8 RPL9 RPLP0 RPLP2 RPN1 RPN2 RPRD2 RPS10 RPS11 RPS12 RPS13 RPS14 RPS15A RPS16 RPS18 RPS19 RPS2 RPS20 RPS23 RPS24 RPS25 RPS27 RPS27A RPS29 RPS3 RPS3A RPS4X RPS5 RPS6 RPS8 RPS9 RPSA RRBP1 RRM1 RRM2 RRP1 RRP1B RSF1 RSL1D1 RTF1 RUSC2 RUVBL1 RUVBL2 RWDD1 S100A8 S100A9 SACS SAFB2 SARM1 SART1 SART3 SBDS SCAMP3 SCLT1 SCN3A SCO1 SCRIB SDHA SDHB SEC13 SEC16A SEC23IP SEC24C SEC31A SEC61A1 SEC61B SECTM1 SEMA3B SEPTIN6 SEPTIN7 SEPTIN9 SERBP1 SERPINB1 SERPINB12 SET SETD1A SF1 SF3A1 SF3B1 SF3B2 SFPQ SFXN1 SH3GL1 SHMT2 SKOR2 SLC12A1 SLC13A2 SLC16A1 SLC16A7 SLC22A4 SLC25A5 SLC25A6 SLC26A1 SLC2A7 SLC37A3 SLC39A7 SLCO5A1 SLIRP SLK SLTM SMARCC2 SMC1A SMC1B SMC2 SMC3 SMC4 SMC6 SMCHD1 SMG1 SMPDL3B SMTN SNAP23 SNAPC4 SND1 SNRNP200 SNRPA SNRPA1 SNRPB2 SNRPD1 SNRPD3 SNW1 SNX30 SNX5 SON SORD SOS2 SPAG17 SPAG9 SPATA31D3 SPATA6L SPECC1 SPECC1L SPINK5 SPRR3 SPTAN1 SPTBN1 SPTBN5 SPZ1 SRCIN1 SRFBP1 SRM SRP14 SRP19 SRP54 SRP68 SRP72 SRRM1 SRRM2 SRRT SRSF1 SRSF3 SRSF4 SRSF6 SRSF7 SRSF9 SSB SSBP1 SSBP3 SSX1 STARD9 STAU1 STIM2 STK32C STMN1 STMN3 STOML2 STT3A SUB1 SUCLG2 SULF1 SUPT16H SVEP1 SYDE2 SYMPK SYNCRIP SYNE1 SYNM SYT5 TAGLN2 TAL2 TALDO1 TAOK2 TAOK3 TARDBP TARS1 TARS3 TASOR2 TBC1D21 TBC1D4 TBCB TBL2 TBX2 TCEA1 TCERG1 TCF25 TCF7 TCHP TCOF1 TCP1 TDP2 TDRD7 TEFM TERF2 TES TET1 TEX10 TFRC TG TGM1 TGM3 THUMPD1 THUMPD3 TIAL1 TIMM50 TLN1 TMA16 TMCO6 TMED2 TMED9 TMEM165 TMEM183A TMEM253 TMOD1 TMOD2 TMOD3 TMPO TMPRSS4 TNFRSF6B TNKS2 TNN TNPO1 TOLLIP TOM1L1 TOP1 TOP2A TOR1AIP1 TP53 TP53BP2 TPI1 TPM1 TPM3 TPM4 TPPP2 TPR TPT1 TRA2B TRAF2 TRAM1 TRAP1 TRAPPC1 TRIM25 TRIM35 TRIOBP TRIP11 TRIP13 TRMT1L TRPM1 TRPM3 TRPM6 TRRAP TSFM TSG101 TSLIG3B TSR1 TST TTC21B TTC39B TTC4 TTN TUBA1A TUBB TUBB2A TUBB2B TUBB4B TUBGCP2 TUFM TWF1 TXLNA U2AF2 UACA UBA1 UBA3 UBAP2L UBE2I UBE2L3 UBE2M UBE3C UBE4B UBL4A UBR1 UBR4 UBXN4 UGDH UGGT2 UMPS UNC45A UNC5D UPF1 UPF3B UPP1 UQCRC1 USO1 USP15 USP2 USP5 USP6 USP7 USP8 USP9X VCAM1 VCAN VCL VCP VDAC2 VIM VIPR1 VPS13C VPS18 VSTM2L VWA3A WAC WDHD1 WDR1 WDR18 WDR26 WDR36 WDR6 WDR64 WDR75 WDR90 WNT11 WWTR1 XPO1 XRCC5 XRCC6 XRN2 YARS1 YBX1 YEATS4 YES1 YWHAB YWHAE YWHAG YWHAH YWHAQ YWHAZ YY1 ZBTB32 ZC3H11A ZC3H11D ZC3H15 ZC3HAV1 ZC3HAV1L ZFP64 ZFX ZHX1 ZMYM3 ZNF207 ZNF311 ZNF337 ZNF34 ZNF385C ZNF433 ZNF518B ZNF573 ZNF608 ZNF654 ZNF703 ZNF768 ZNF770 ZNF830 ZNF831 ZZEF1

Column: 41586_2024_7620_MOESM6_ESM.xls-Sheet2-Unnamed_8
Genes (399): AASDHPPT ABO ACTB ADAMTS5 ADAR AHSG ALB ALDH18A1 ALDOA ALOX12B ANXA1 ARHGEF12 ASS1 ATAD3B ATP1A1 ATP5F1A ATP5F1C ATXN7L1 AZGP1 BID BMS1 BRD10 BRD8 BZW1 C1orf141 CACNA1A CACNA1D CACYBP CAPG CAT CCDC30 CCT3 CCT4 CCT5 CCT6A CCT8 CD99 CDA CDC42 CEBPZ CELSR1 CEP290 CFL1 CHMP4B CIT CLEC2D CNBP CNOT3 CNP CNTNAP3 COG1 COL1A1 COPA COPS7B COXFA4L2 CPSF6 CREB1 CS CTPS1 DAP3 DCD DDN DDX1 DDX17 DDX24 DDX3X DDX5 DHRS11 DHX15 DMD DNAJB1 DNAJC7 DSC1 DSC2 DSG1 DSP DUT ECM1 EDF1 EEF1A2 EEF2 EFCAB3 EFTUD2 EIF2AK3 EIF2S3 EIF4A1 EIF5B ELAVL1 ENO1 EPS8L2 ERCC6L2 EZR FABP5 FAM47A FBL FBXO43 FER1L6 FERRY3 FKBP4 FLG FLG2 FLNA FNBP1L FOXC2 FOXO6 G6PD GAPDH GAR1 GDA GFM2 GGCT GIGYF2 GMFG GMPS GNAT3 GNL3 GP2 GSTM3 GTF2I GTF3C1 H1-10 H1-2 H1-3 H1-5 H2AC6 H2AX H2AZ2 H2BC18 H2BC21 HECTD4 HLA-A HMGA1 HNRNPA2B1 HNRNPCL1 HNRNPH1 HNRNPK HNRNPM HNRNPU HP1BP3 HPN HRNR HSP90AB1 HSP90B1 HSPA5 HSPA8 HSPA9 HSPB1 HSPD1 IMPDH1 IRX6 JUP KIF15 KIF21A KIF2A KIR2DS1 KLHL7 KPNB1 KPRP KRT1 KRT10 KRT14 KRT16 KRT17 KRT18 KRT2 KRT5 KRT6A KRT6B KRT7 KRT72 KRT77 KRT78 KRT8 KRT80 KRT81 KRT9 LAMA2 LDHA LIMCH1 LINGO1 LINGO3 LMNA LRPPRC LRRC59 LRRC72 MACROH2A1 MAGOH MANF MAPKAP1 MAT2A MCF2L2 MCM7 MDH2 MDN1 MED15 MORC1 MRPL17 MRPL18 MRPL22 MRPL43 MRPL49 MRPS2 MRPS27 MRPS7 MRTO4 MYH9 MYO18B MYO1E NAP1L1 NBR1 NCCRP1 NEB NEXN NME1 NOC2L NOP56 NRAP NRDE2 NSRP1 NSUN2 NTPCR NUCLEOLIN NUDC NUDCD2 NUDT16L1 ODF2 OR5AN1 PAF1 PAICS PARP1 PCBP1 PCBP2 PCDH11X PCDHB1 PCMT1 PDIA6 PES1 PFN1 PFN2 PGAM5 PHB2 PHGDH PHLDA2 PI4KB PIKFYVE PKD1L3 PKM PKP1 PLEC PLEKHA5 PLS3 PPA1 PPIB PPP1R12A PPP4C PRDM16 PRDX1 PRDX2 PRDX6 PRPF8 PRRC2B PSAP PSMB6 PSMC2 PTCD3 R3HCC1L RAB21 RAC3 RAD21 RAN RAPGEF1 RASL12 RCC1 RICTOR RNF213 RPF2 RPL10 RPL11 RPL13 RPL13A RPL14 RPL15 RPL17 RPL18 RPL18A RPL19 RPL22 RPL23 RPL24 RPL26 RPL27A RPL28 RPL3 RPL30 RPL31 RPL32 RPL35 RPL37 RPL4 RPL6 RPL7 RPL7A RPL7L1 RPL8 RPL9 RPLP0 RPLP2 RPN1 RPS13 RPS14 RPS16 RPS18 RPS19 RPS2 RPS24 RPS25 RPS27 RPS3 RPS3A RPS4X RPS6 RPS8 RPS9 RRP1 RSL1D1 RUVBL2 S100A11 S100A14 S100A4 SCLT1 SDAD1 SDHA SEC13 SEC61B SERBP1 SERPINB12 SFPQ SFXN1 SHMT2 SIM2 SLC16A3 SLC25A6 SLC67A1 SLTM SMARCC1 SMC1B SMPD2 SNRNP200 SNRPD3 SRP14 SRSF1 SRSF3 SRSF6 SRSF7 STIM2 STK10 STOML2 STPG2 SUB1 SYNCRIP SYNE1 TAOK1 TARS1 TASOR2 TCEA1 TCP1 TDRKH TEF TGM3 THOC3 TLR6 TOP1 TPI1 TPM4 TPT1 TRAIP TRAP1 TRIM25 TRIM6 TRIM69 TRIP13 TRPM6 TSC1 TTBK2 TUBB TUFM TXLNG UGDH UQCRC1 USP37 VIM WDR18 WDR45 WDR70 XRCC5 XRCC6 YWHAQ ZC3HAV1 ZNF667
